Paper: PMC7477115
Source: Rummagene, which extracts columns of genes from supplementary tables. Genes are given as human symbols even where the study used another organism, and not in the table's order.

Column: fped-08-00493.nxml--Gene
Caption: FCGR2A, HMGB1, MICB, PELI1, ITPKC, CASP3, MMP (MMP-3, MMP-13), IL-10, ITPR3, and so on (**Table 2**)  Genes associated with CAL formationHLA-B HLA-EITPKCCD40HMGB1MICBCASP3KCNN2FCGR2AIl-10ITPR3MMPTGF-βR2PELI1
Genes (10): FCGR2A, HLA-B, ITPKC, ITPR3, MICB, KCNN2, PELI1, HMGB1, CASP3, CD40
